Paper: PMC5688663 (part 5 of 8)
Source: Rummagene, which extracts columns of genes from supplementary tables. Genes are given as human symbols even where the study used another organism, and not in the table's order.

Column: 13059_2017_1349_MOESM3_ESM.xlsx-xCell_signatures_txt-Unnamed_55
Caption: and innate immunity cells, hematopoietic progenitors, epithelial cells, and extracellular matrix cells (Additional file **3**)  The 489 cell type gene signatures. (XLSX 417 kb)
Genes (119): ADAMDEC1, ANGPTL7, ARHGAP15, ASPN, ATP6V1F, BMS1, C12orf43, CD163, CD84, CDC42EP2, CLEC1A, CLPP, COLQ, CRISP2, CSRP3, DIPK2B, DNAI2, DNASE2B, DPYS, EIF1B, EIF2B2, ESRP1, EXD3, F5, F9, FABP1, FCRL2, GABARAP, GCC1, HAUS3, HERC1, HSPA2, IL21R, INHA, ISYNA1, ITPR1, KDELR1, LAPTM4A, LECT2, LILRB2, LILRB4, LIMD2, LONP1, LSR, LUM, MAP3K13, MAP7D1, MBP, MCF2L2, MED25, MKI67, MPO, MRPL3, MRPL40, MRPS18B, MS4A4A, MYH8, MYOT, N4BP3, NAP1L2, NFKBIB, NSMAF, PAEP, PAPPA2, PDE3A, PGLYRP4, PHLDA2, PITPNA, PLXNB3, PNMA3, PPARG, PPID, PPP1CC, PPP1R3C, PRKACA, PRKAG1, PRPF40A, PTPN4, PTPRA, PURA, QRSL1, RAD17, RBM25, RIT2, RORA, RPL4, S100A10, S1PR2, SEC62, SH3GL2, SIGLEC8, SLC16A1, SLC24A2, SLC2A4, SLC49A3, SNX4, SPRR1B, SSBP1, STAP1, STXBP3, TBX5, TFEC, TMEM11, TMEM185B, TMEM9B, TMSB15A, TNFSF4, TOP2A, TPSAB1, TRMT61A, TSN, TSPYL1, TUG1, VPS54, VSIG4, YWHAE, ZNF471, ZNF81, ZWINT

Column: 13059_2017_1349_MOESM3_ESM.xlsx-xCell_signatures_txt-Unnamed_56
Caption: and innate immunity cells, hematopoietic progenitors, epithelial cells, and extracellular matrix cells (Additional file **3**)  The 489 cell type gene signatures. (XLSX 417 kb)
Genes (120): ADCK2, AGPS, AKAP4, ANGPT4, ANKRD55, ATP6V0E1, ATP6V1F, BCL10, CALCOCO2, CCN4, CD180, CDC16, CNIH4, CRTAM, CUEDC2, CUL7, DDX27, DDX31, DPEP2, DYNLRB1, EDA2R, EHHADH, EPN3, F10, F7, F9, FGA, FKBP15, FST, GAR1, GGA3, GMPPA, GPR87, HPGDS, HRH4, IGFBP4, IGSF6, IRF4, KCNA2, LIN28A, LMAN2, LONP1, MAP1A, MAP2K1, MAPKAPK5, MITF, MMRN2, MNAT1, MOSPD3, MUL1, MYF5, MYOZ1, NCAM1, NEUROG1, NMT1, NOP53, OBSCN, OIP5, ORMDL2, PARK7, PAX3, PFN2, PIKFYVE, PLA2G2D, POLR2J, PPIH, PPP1CA, PPP2R5D, PRKG1, PRPF38B, PTEN, PTGER2, PTGIS, PTPRC, PZP, RBL2, RFX2, RNF103, RNF2, ROBO4, RPH3A, RPL10, RTN1, RTN3, S100A12, SETD5, SH3GL3, SLC35A2, SLC35A5, SLN, SMOX, SNTB2, SPC25, ST14, STAP1, STMN2, TARBP2, TBC1D13, TCAP, TCF21, TEC, TFB2M, TIMM50, TNNT3, TRDN, TREML2, TRIP4, TUBG1, UBE2D1, UBE2D2, VCAM1, VCL, VPREB3, VSIG4, WDFY3, WTAP, ZBTB39, ZNF205, ZNF674, ZXDB

Column: 13059_2017_1349_MOESM3_ESM.xlsx-xCell_signatures_txt-Unnamed_57
Caption: and innate immunity cells, hematopoietic progenitors, epithelial cells, and extracellular matrix cells (Additional file **3**)  The 489 cell type gene signatures. (XLSX 417 kb)
Genes (114): ACAP2, ADAM12, ANP32B, AP1M2, ARL8B, ASXL2, ATP6V1D, ATP8B4, BTNL8, C7orf25, CBX3, CCDC90B, CD163, CDC14A, CDC50B, CDIPT, CHMP7, CLEC10A, CLEC5A, CLPP, COMMD9, COPS6, CTDSP1, EIF2B2, EIF2S2, ENPEP, ESRP1, F11, F13B, F9, FAM124B, FERMT1, FGB, GLRX2, GSTO1, HSP90B1, HSPB6, IQCC, ITGB3, ITSN2, KCNA4, KCNC1, KIF26B, LILRB1, LONRF3, LSM2, MARCO, MATN2, MBL2, MRPL20, MSH3, MYH11, MYOM1, N4BP1, NDUFA3, NOTCH4, OBSCN, PAXIP1, PDE3A, PDE4A, PGM1, PJA2, PPP1R13L, PPP6C, PRF1, PSMB4, PSMB7, PTGIR, PTN, PTPRCAP, PTX3, REM1, RFX1, RGS1, RGS13, RHOF, RHOT1, RPA1, RPL35A, RSRC2, SEMA6C, SH3BP2, SH3GL2, SLC5A7, SMG5, SMG7, SOX4, SPTB, SSBP1, STAB1, STOML2, TBC1D9B, TBX1, TFDP1, TGFA, TM2D3, TMEM115, TMEM39B, TNFSF18, TOP2B, TRAT1, TRPM1, TSPAN13, UBE2D3, UMPS, UPK3A, USP10, VCL, VDAC3, WDR47, ZDHHC6, ZNF212, ZNF638, ZNF768

Column: 13059_2017_1349_MOESM3_ESM.xlsx-xCell_signatures_txt-Unnamed_58
Caption: and innate immunity cells, hematopoietic progenitors, epithelial cells, and extracellular matrix cells (Additional file **3**)  The 489 cell type gene signatures. (XLSX 417 kb)
Genes (111): ABCC9, ACBD3, APOBEC2, ARHGEF11, ARHGEF18, CCDC81, CD300C, CEP55, CIAO1, CLEC3B, CLEC5A, CNBP, COX5A, CPSF1, CPSF7, DERA, DOK3, DYRK1B, EDC4, EPHX2, EPN3, ERLIN1, F10, F13B, FABP1, FBP2, FBXO38, FGG, FKBP15, GGCT, GIMAP4, GPATCH2, HDAC7, IGSF6, IL17RA, KCNC3, KCNK1, KIF21B, KIF4A, KIRREL1, KRT19, LILRB1, LRRFIP1, MC4R, MDK, MFAP5, MKNK1, MME, MS4A5, MTMR2, MYCT1, NDUFA5, NDUFB4, NECAP2, NEK2, NGLY1, OMG, P2RY10, PDCD6IP, PDE3B, PDE6D, PRELP, PSMA3, PTP4A2, PTPN11, PTPRN, PURA, RAB3B, RAB5A, RARA, RBM19, RIC8A, RPN1, RPN2, S100B, SELP, SLC2A9, SLC35E1, SLC49A3, SLC6A1, SMC5, SNX4, SOX11, SPG21, ST7, STAM, TAOK2, TARBP2, TEK, TM9SF1, TMED1, TNNC2, TREM2, TRH, TTC27, UBASH3A, UBE2G1, UBE3B, UNC119B, VPREB3, WDR46, WDR6, WNT2, XDH, XPNPEP1, ZC3H3, ZFTRAF1, ZNF282, ZNF701, ZXDB, ZXDC

Column: 13059_2017_1349_MOESM3_ESM.xlsx-xCell_signatures_txt-Unnamed_59
Caption: and innate immunity cells, hematopoietic progenitors, epithelial cells, and extracellular matrix cells (Additional file **3**)  The 489 cell type gene signatures. (XLSX 417 kb)
Genes (115): ADAMDEC1, AHNAK, AKAP13, ARC, ARHGAP17, ARL6IP4, ATP6V1F, BCAP31, BET1L, CAMK1G, CAND1, CCL4, CD300C, CDC50B, CHAF1B, CIAO1, COPZ1, CORIN, CPAP, CYFIP1, DAP3, DNAJC13, EIF3A, ELL, ETHE1, F11, F2, FABP1, FAM168B, FCRL2, FERMT1, FGA, FGL1, FIP1L1, FXYD7, FZD7, GTPBP4, HAUS3, HS3ST3B1, HTRA2, IL17RA, KANK3, KCND3, KCTD5, KIF5A, LAPTM4B, LDB3, LFNG, LILRB1, MAP7D3, MED20, MEFV, MEST, MMP8, MOGAT2, MS4A4A, MTO1, MYOT, NDEL1, NDST2, NDUFAF1, NEFM, NFKBIB, NPLOC4, OXT, PDE4B, PRG4, PRKN, PRL, PSMB2, RAB25, RAB35, RAD21, RAPSN, RARRES1, RARS1, RBL2, RELA, RGS4, RNASE2, RPN2, RPS19, SCARF1, SDS, SHCBP1, SIRPG, SLC24A1, SLC26A4, SLC6A4, SNAP25, SNTG2, SPAST, TAOK2, TAS2R14, TEK, TEX261, THRAP3, TIAL1, TNNI1, TNXB, TP63, TPD52L2, TRAF3IP3, UBB, VPREB3, WASL, WDR12, WTAP, XCL1, ZC3H15, ZFPL1, ZFTA, ZNF133, ZNF264, ZNF37A

Column: 13059_2017_1349_MOESM3_ESM.xlsx-xCell_signatures_txt-Unnamed_60
Caption: and innate immunity cells, hematopoietic progenitors, epithelial cells, and extracellular matrix cells (Additional file **3**)  The 489 cell type gene signatures. (XLSX 417 kb)
Genes (113): ABI1, AGAP2, AGPS, ANGPTL7, ARHGEF11, ARTN, B4GALT2, BTBD8, CCDC81, CCL8, CFAP298, CISD1, CLEC5A, CLIP1, CSPP1, CTR9, EIF3G, ESYT1, F13B, F5, FBXL5, FBXW4, FCN2, FGB, FTO, FXR1, GAS2, GFI1B, GIMAP6, GMNN, GTF3C5, HMGXB4, HPGDS, HYAL2, IQSEC2, KBTBD2, KCNIP2, KCNJ1, KIF17, KIF5C, KLHL9, LHX1, LILRA1, LILRB4, LONP1, LRRC15, LY86, MEP1B, MFAP4, MPZL1, MX1, NBAS, NDST2, NEFH, NKG7, NRBP1, P2RY4, PLEKHM2, PLP1, PMP2, PPID, PPM1F, PSMC4, PVRIG, PYY, QRSL1, RALY, RANBP1, RARRES2, RBM38, RBMS1, RCN2, RFX1, RGS5, RIC3, RNF113A, S100A14, S100A6, SAE1, SDK2, SDS, SFXN3, SHBG, SLAMF1, SLC18A2, SLC2A9, SLC66A1, SLCO1C1, SNCG, SNTG2, STAM2, TAGLN, TCTN2, TEDC2, THAP10, THUMPD1, TIE1, TMEM115, TNFRSF21, TNKS2, TNNT3, TRDN, UBE2D1, UBE2D4, UMPS, VIM, ZDHHC18, ZDHHC3, ZMYND11, ZNF214, ZNF354A, ZNF358, ZNF771

Column: 13059_2017_1349_MOESM3_ESM.xlsx-xCell_signatures_txt-Unnamed_61
Caption: and innate immunity cells, hematopoietic progenitors, epithelial cells, and extracellular matrix cells (Additional file **3**)  The 489 cell type gene signatures. (XLSX 417 kb)
Genes (110): ABCF2, ABI1, ADAM19, AGGF1, ANKMY1, ARHGAP15, ARHGEF11, ARPC4, ATF7IP, BLTP1, BRIP1, BUB3, C1orf116, CALCOCO2, CCDC90B, CLCA2, CLDN5, CLEC4E, CORO1B, CUX2, DDN, DDX4, DEPDC5, DNAH17, DPY19L4, EMILIN1, EML3, F9, FABP1, FGA, FGG, FKBP15, FYCO1, GATM, GNL2, GSTO1, H4C3, HAUS5, HNF1B, HNRNPR, HPS4, IGSF6, IPCEF1, KCNJ13, KIF17, KPNA5, LAX1, LILRB3, LILRB4, LZTS1, MAP3K9, MBTPS1, METTL3, MGP, MPZL1, MRPS17, MX2, NCKAP1, NEK4, NELL1, NMT1, NUSAP1, PABPC4, PAX1, PLSCR1, POU1F1, PPP1CA, PSMD13, PTH1R, RAB25, RAMP3, RBM3, RFX2, RGS4, RIOX1, RNF103, RPN2, S100A10, SAMSN1, SBF1, SEMA6C, SH3GLB1, SLC1A7, SLC6A13, SMAD6, SNTB2, SOD1, SPAG16, ST7, SYP, TAOK2, TCF25, TFCP2L1, THRA, TIMCC, TJP1, TNFRSF12A, TOMM7, TRADD, TRAPPC2L, TRPM3, TTN, UBXN2B, USP4, UXT, VPREB1, WDR74, ZNF32, ZNF471, ZZZ3

Column: 13059_2017_1349_MOESM3_ESM.xlsx-xCell_signatures_txt-Unnamed_62
Caption: and innate immunity cells, hematopoietic progenitors, epithelial cells, and extracellular matrix cells (Additional file **3**)  The 489 cell type gene signatures. (XLSX 417 kb)
Genes (107): ACBD3, ACTR1A, ATP6V1H, BAG3, BAHCC1, BEST1, C6orf120, CACNA1H, CALCOCO2, CCDC102B, CCL1, CCL2, CLDN5, CLEC1B, CLSTN2, COPB2, CTNNA3, DEK, DPM2, EI24, EMILIN1, F13B, FBXL8, FCN2, FGB, FGL1, GANAB, GC, GJB4, GLRX5, HRH4, HS3ST2, KRT19, LBX1, LILRA2, LPL, MANF, MEIS2, MFN1, MMP2, MOGAT2, MS4A4A, MTDH, MTHFD2, MYO5A, NCOA4, NEFL, NPY5R, PABPC4, PAX3, PDE4A, PKP4, PLCH2, PPEF2, PRF1, PROS1, PTCH2, PTPN11, PTPN4, QRSL1, RBM25, RGS1, RGS11, RHOD, RING1, RIPK1, S100A12, S100A14, SCAMP2, SEMA6C, SEZ6L, SGCA, SIGLEC7, SLTM, SMG5, SMPD2, SNUPN, SSBP1, SSR2, TAC1, TACR2, TBCC, TFPI, TLR7, TMEM222, TPM3, TREM2, TRMT112, TUT1, UBE2O, UBE2Z, UCP3, UTP6, VENTX, VSIG4, WDR6, XCL1, XPO1, YAP1, YIF1A, ZBED2, ZC3HAV1, ZFP37, ZMPSTE24, ZMYM1, ZMYM4, ZNF638

Column: 13059_2017_1349_MOESM3_ESM.xlsx-xCell_signatures_txt-Unnamed_63
Caption: and innate immunity cells, hematopoietic progenitors, epithelial cells, and extracellular matrix cells (Additional file **3**)  The 489 cell type gene signatures. (XLSX 417 kb)
Genes (104): ACBD3, ACTR2, AHNAK, AHSP, AICDA, APOBEC2, ARID5B, ATP2C1, ATP6V1D, B3GALT5, C1orf116, CCL4, CD84, CD93, CDIPT, CDK2AP1, CEPT1, CIRSR, CNIH4, COMMD9, COPS8, COPZ1, CSRP3, CUTA, CXCL12, DEK, DIRAS3, DNAJA2, EIF2S2, ELMO3, FABP1, FBXW4, FGA, FGG, GAS2, GHR, GLTP, HIGD2A, HRH4, IARS2, IMP4, ITGA8, KIAA0040, KIF3B, KLRG1, KRT33B, MGP, MN1, MRPL9, MT3, MYL11, NDST2, NELL2, NOC3L, NOL7, NTRK3, OBSCN, PCYOX1L, PDE6D, PGLYRP4, PGR, PHLDB1, PLXDC1, POLR3K, PPM1F, PRB4, PRPF18, PSMA1, PTGES2, PTPN7, RAB27A, RAB3A, RGS11, RIOK3, RPL4, S100A6, SCAMP2, SEC24A, SEC62, SEMA6B, SH3BP2, SIGLEC9, SIRPG, SMG5, SNAPC4, SPATS2, ST13, STX18, STX4, SULT4A1, SVEP1, TAF1B, TAL1, TCOF1, TGFB2, TMEM70, TPD52L2, UFD1, UNC50, VSIG4, WAS, YJU2B, ZFYVE9, ZNF711

Column: 13059_2017_1349_MOESM3_ESM.xlsx-xCell_signatures_txt-Unnamed_64
Caption: and innate immunity cells, hematopoietic progenitors, epithelial cells, and extracellular matrix cells (Additional file **3**)  The 489 cell type gene signatures. (XLSX 417 kb)
Genes (104): A4GALT, ADAMDEC1, ANKRD55, ARL8B, ARPC4, ARPP21, ATP6V1H, B3GNT4, B4GALT3, BAIAP2, BANF1, BCAP31, CCDC88A, CCL7, CCNB2, CDC16, CDKN2AIP, CGGBP1, CLEC4M, CORIN, CRLF1, DCLRE1B, DCLRE1C, DENR, DTL, DYNLRB1, FAM111A, FBXO40, FEZ2, FGA, FGB, FGFBP1, FGL1, GALNT14, GATM, GGA1, GGPS1, GLDC, GPR143, H2BC17, HAND2, HSP90B1, HTATIP2, ICOS, INVS, KEAP1, KRT83, KSR1, LDB3, LST1, MITF, MLXIP, MYLK, NAP1L2, NCAPH, NCOA4, NEU3, NOVA1, OTC, PCSK1N, PILRA, PODNL1, PSG11, PSMA3, PTPN9, QRSL1, RBM15, RGR, RIPOR1, RPL5, S100A10, SERPINB10, SFRP4, SGK1, SIM1, SIRT3, SLAMF1, SLC11A1, SLC26A4, SLC66A1, SLCO5A1, SPIN1, SSR1, STAB1, TAF10, TCAP, TFEC, TG, TGM2, TMEM147, TMEM161A, TNS4, TOE1, TPI1, TSPAN7, UFC1, USP1, USP10, VN1R1, YWHAE, ZBED2, ZNF14, ZNF394, ZNF548

Column: 13059_2017_1349_MOESM3_ESM.xlsx-xCell_signatures_txt-Unnamed_65
Caption: and innate immunity cells, hematopoietic progenitors, epithelial cells, and extracellular matrix cells (Additional file **3**)  The 489 cell type gene signatures. (XLSX 417 kb)
Genes (102): ALG13, ANKS1A, ANP32A, ATP6AP2, ATXN2, BCL10, CBX6, CCL8, CCN4, CIAO3, CLEC4E, COMMD4, DHRS3, DYNLT1, EIF2B2, ELMO3, ERP29, FANCI, FCRL2, FGB, FGG, FXR2, G6PC1, GC, GPRC5D, GRB14, HSPB6, HSPH1, IQSEC2, KBTBD4, KCNK13, KDELR1, KRT84, LSM1, MBOAT7, MBTPS1, MED16, METTL9, MMP7, MMRN2, MTMR6, MUL1, MYL12A, MYOM1, MYOZ2, NAP1L3, NCAM1, NCKAP1, NEK4, NPPC, NR5A2, NUDT9, NUP214, OAS1, OGFR, ORMDL2, PAX5, PCGF3, PDCD6IP, PDZD7, PEX2, PHLDB1, PIKFYVE, PPID, PSMB2, PTTG1, PYHIN1, RAD23A, RALY, RHOF, ROS1, RPL8, RUVBL1, SCAMP1, SCG3, SERPINI2, SH2D3A, SLC14A1, SLC1A4, SLC1A7, SLC5A7, SNX3, SNX5, SPG7, SSR4, SVEP1, TMEM126B, TMEM33, TNNC2, TPM3, TRPC3, TUBGCP5, UBQLN2, UCP2, UFD1, USP10, VPS54, VTI1B, ZAP70, ZFPL1, ZMPSTE24, ZNF43

Column: 13059_2017_1349_MOESM3_ESM.xlsx-xCell_signatures_txt-Unnamed_66
Caption: and innate immunity cells, hematopoietic progenitors, epithelial cells, and extracellular matrix cells (Additional file **3**)  The 489 cell type gene signatures. (XLSX 417 kb)
Genes (102): ACAP2, ADAMTS2, AP1M2, ARHGAP15, BAG2, BAG3, BAIAP2, BCKDK, BICC1, BZW2, CBLL1, CCL17, CIC, CLDN11, CLEC3B, CLP1, CLPP, COL5A3, COMMD9, COPS8, CRISP2, CYFIP1, DDN, FAM124B, FBP2, FGG, FGL1, G6PC1, GAR1, GC, GHR, GYS2, HES2, HIPK1, HJURP, HSP90B1, HUNK, INTS11, LECT2, LYVE1, MINPP1, MTMR2, MYL6B, MYOF, MYOM1, MYOZ1, NCAM1, NCOA4, NDUFA3, NPTX1, NSUN5, OAS2, PES1, PIKFYVE, PPP1CA, PRG2, PSMC4, RAG2, RAMP3, RBL1, RNGTT, RPL13, S100A6, S100PBP, S1PR2, SDF2, SEMA6B, SERINC3, SERPINA4, SHISA6, SLAMF8, SLC38A7, SLC39A1, SMC6, SNUPN, SOCS3, SOX10, SPARC, SSNA1, SSR4, SURF1, TAF15, TBCC, TCTN2, TFEC, TGOLN2, TLR7, TM2D1, TMED10, TMEM33, TMEM9B, TNS4, TUFM, VCAM1, VWF, ZFYVE9, ZKSCAN3, ZMYM4, ZNF195, ZNF208, ZNF747, ZNF79

Column: 13059_2017_1349_MOESM3_ESM.xlsx-xCell_signatures_txt-Unnamed_67
Caption: and innate immunity cells, hematopoietic progenitors, epithelial cells, and extracellular matrix cells (Additional file **3**)  The 489 cell type gene signatures. (XLSX 417 kb)
Genes (95): ABRAXAS2, ADAMDEC1, ANAPC5, AP3B2, ATXN7L1, BAG2, BAG3, BCAP31, BCL10, CCL18, COXFA4, CUL5, EMILIN1, EXOC5, FCRL2, FERRY3, FGL1, FKBP15, FXR1, G6PC1, GC, GCGR, GLRX3, GRB14, HABP2, HSPB7, IFT27, IFT56, KDELR1, KSR1, LPO, MATN4, MCM10, MPIG6B, MRPL20, MTHFSD, MYCT1, MYL12B, MYOT, NOP53, OCA2, OGFOD1, OMG, ORAI2, OXTR, PABPC4, PADI4, PCGF3, PLIN1, PODXL2, POFUT1, POGK, POPDC2, PRDX3, PRDX6, PRF1, PRKG2, PSMD13, RAPSN, RGS6, RPA1, RPL23, RPS3, SEMA3E, SF3B2, SGCD, SPG21, SPIN1, SS18, SSH3, STAT1, SYT5, TAGLN, TCOF1, TFEC, TLR8, TPD52L2, TRAPPC9, TRMT2B, TSPAN1, TTF2, UFD1, USP22, USP8, VCL, VPS53, WAS, WDR11, WDR46, WNT7B, ZC3HAV1, ZNF142, ZNF223, ZNF282, ZNF358

Column: 13059_2017_1349_MOESM3_ESM.xlsx-xCell_signatures_txt-Unnamed_68
Caption: and innate immunity cells, hematopoietic progenitors, epithelial cells, and extracellular matrix cells (Additional file **3**)  The 489 cell type gene signatures. (XLSX 417 kb)
Genes (97): ACTL6B, ADAMDEC1, ANKRD34C, APBA3, ARHGEF15, ARHGEF5, ARPC1A, ASAP2, ATXN2L, BAG3, CBX6, CCDC88A, CCL19, CHD9, COMMD9, CTNNA3, DDX21, DLGAP5, DNPEP, DUSP12, EBAG9, ERP29, FIRRM, GAS2, GC, GCGR, GCH1, GFPT2, GSTA1, HAMP, HAND2, LILRB4, LRRC42, LRRC59, LYPLA1, MAGEB4, MAP4K5, MINPP1, MPZL2, MS4A4A, MTG1, MYOZ1, NAE1, NCAPH, NDST2, NDUFA5, NPPB, NR2F1, OSBPL9, P2RY13, PAEP, PALM, PAX8, PCDH9, PGLS, PIKFYVE, PNOC, PSMA3, PTPN4, PYY, RBP3, RNF14, RPS6, RRM1, RSL24D1, RTN4, SCARF1, SERINC3, SERPIND1, SNTB2, SNX19, SPARCL1, STAM2, STAU1, STIP1, SYNPO2L, TAP1, TBXT, TDRD7, THAP11, THAP7, TMEM40, TNFSF18, TRIM46, TRPM3, TTC27, TUBA1A, UBA3, UBASH3A, UBE2D1, UBTF, VCP, VDAC3, ZAP70, ZNF264, ZNF701, ZNF747

Column: 13059_2017_1349_MOESM3_ESM.xlsx-xCell_signatures_txt-Unnamed_69
Caption: and innate immunity cells, hematopoietic progenitors, epithelial cells, and extracellular matrix cells (Additional file **3**)  The 489 cell type gene signatures. (XLSX 417 kb)
Genes (95): ABCC9, ACOT9, BAG2, CACNA1G, CBY1, CCDC121, CCL22, CENPN, CEP63, COX7A2L, CRISPLD2, CTR9, DYNLL1, DYRK1B, ENDOU, FAM193B, FBXL5, FBXO11, FUBP3, GATM, GCGR, GCH1, GCKR, GLRX2, GPN1, GPR68, GUF1, GYS2, HAMP, HAND2, HGD, HMGA2, HYAL2, IGSF6, IPPK, KANK3, KHDRBS2, LMOD1, LRRC17, MANF, MAP3K7, MCF2, MELK, MMRN1, MOGAT2, MORF4L2, MRPL12, MYL11, MYOF, NDRG1, NDRG3, NEFM, NXPH3, OBSCN, OS9, OTULINL, OXTR, PAX3, PAX6, PCP4, PIAS1, PLAA, PNLIPRP1, PSMB2, PTPN7, PTPRS, RNF113A, RNF7, RPS19, RRM2, SCRN1, SLAMF8, SLC25A24, SSR1, SSX1, ST8SIA4, STK25, TBC1D2, TCN1, TERT, TGM2, TIPRL, TMEM115, TREM1, U2AF2, UBE2D4, UQCR11, USP4, UTP6, WDR12, XPNPEP1, YKT6, ZAP70, ZNF446, ZNF639

Column: 13059_2017_1349_MOESM3_ESM.xlsx-xCell_signatures_txt-Unnamed_70
Caption: and innate immunity cells, hematopoietic progenitors, epithelial cells, and extracellular matrix cells (Additional file **3**)  The 489 cell type gene signatures. (XLSX 417 kb)
Genes (92): ACTL7A, APOBEC3F, ASB4, BEST1, BUB3, C5orf15, CARD14, CCL23, CD101, CD93, COX7A2L, CXCL2, DDX21, DEPDC5, DNASE2B, DOK4, DYSF, EMILIN1, ENOX1, FST, GC, GCH1, GCKR, GIMAP6, GINS1, HABP2, HAMP, HHEX, HSPB7, HYAL2, INA, KIF15, KIF17, LAMB4, LAPTM4A, LAS1L, LEFTY2, LILRB5, LZTR1, MAP3K7, MARCO, MBTPS1, MS4A4A, MYL9, NEFH, NUP62, OSBPL11, PAPPA, PCOLCE, PDE3A, PDE9A, PDHX, PIGG, POU4F2, PRX, PSMC4, PTPN18, PTPN9, RCVRN, REV1, RIN2, RNF41, RNF8, RRM2, SCRG1, SDS, SEC24C, SEMA6B, SLAMF1, SLC4A5, SMCP, SOS1, SPG21, TACR3, TBX4, THY1, TIAL1, TLR1, TMED10, TMEM184B, TRAF3IP3, TRDN, TREM2, TXLNA, TXN2, YIF1B, ZBTB1, ZMPSTE24, ZNF142, ZNF37A, ZNF548, ZNF768

Column: 13059_2017_1349_MOESM3_ESM.xlsx-xCell_signatures_txt-Unnamed_71
Caption: and innate immunity cells, hematopoietic progenitors, epithelial cells, and extracellular matrix cells (Additional file **3**)  The 489 cell type gene signatures. (XLSX 417 kb)
Genes (90): ABTB2, ADAMDEC1, ALG9, ARHGEF5, ASPHD1, ATF6, ATP6V1H, ATP8B4, AURKA, CCL17, CCL24, CDC123, CHD1L, CLINT1, COLQ, COPS6, COQ2, DCLRE1A, DCLRE1C, DNAI2, DNASE2B, DOC2B, ELOVL1, EMILIN1, FAM120A, FBXO40, FGD6, GCKR, GHR, GSTA1, HDAC5, HLF, HTATIP2, KCTD5, LILRB4, LRIG2, MAP7D3, MRPS11, MS4A4A, N4BP1, NELL1, NRXN1, OLAH, PABPC4, PAX2, PDE3B, PDGFRA, PEG3, PEX2, PHLDB1, POSTN, PRKCB, PSMD4, PTP4A2, QKI, RANBP9, RBM4B, RHO, RHOT1, RNASEH1, SDS, SEC62, SERPIND1, SHISA6, SLC24A1, SOD1, SPC25, ST6GALNAC2, ST8SIA2, TCF21, TEX10, TF, TFG, TMEM11, TMEM147, TMEM184B, TPM1, TRPM1, TYR, UBA2, UBAC1, UBE3A, VSIG4, WAS, WDR43, WDR46, ZNF214, ZNF500, ZNF611, ZNF821

Column: 13059_2017_1349_MOESM3_ESM.xlsx-xCell_signatures_txt-Unnamed_72
Caption: and innate immunity cells, hematopoietic progenitors, epithelial cells, and extracellular matrix cells (Additional file **3**)  The 489 cell type gene signatures. (XLSX 417 kb)
Genes (89): ANKFY1, ANKRD55, ATG5, CLDN6, CLEC3B, COL14A1, COMMD9, CUEDC2, CXCL2, DHX16, DNAJC13, DPY19L4, EFR3A, EIF2B2, EIF3I, ELMO1, FBXL8, FCRL2, FKBPL, GANAB, GIPC1, GLDC, GLIPR1, GLRX2, GPR65, GPR68, GTF3C5, GYS2, H3C4, HAL, HGD, HPD, HSPA12A, IRF2BP1, KNTC1, LILRB4, LST1, MAML1, MAP4K5, MOBP, MPHOSPH10, MRM1, MTMR3, MYOZ1, MYOZ2, MYOZ3, N4BP3, NEFL, OBSCN, OGFR, PCOLCE, PDE4B, PDGFRB, PPP1R13L, PSMD7, PTH1R, RAD50, RBL1, RBX1, RGS6, RORB, RPRD2, SEMA6C, SERPINI1, SLAMF1, SLC30A5, SMNDC1, SP3, SRBD1, ST7, TACR3, TASL, THRAP3, TMEM115, TMEM127, TMEM70, TMPO, TMPRSS4, TNNT3, TPM2, TREM2, TRPC4AP, TYRP1, VTI1B, WTAP, YAP1, ZKSCAN3, ZNF415, ZNF500

Column: 13059_2017_1349_MOESM3_ESM.xlsx-xCell_signatures_txt-Unnamed_73
Caption: and innate immunity cells, hematopoietic progenitors, epithelial cells, and extracellular matrix cells (Additional file **3**)  The 489 cell type gene signatures. (XLSX 417 kb)
Genes (86): ARL8B, ARPP21, BEX1, BTAF1, BTBD1, CAPN11, CASZ1, CLDN1, CNPY2, DCHS1, DHX57, ELP1, ERAL1, ESYT1, EXOC1, FBXL4, FKBP15, GINS3, GPR65, GRB14, GSTA1, HABP2, HHEX, HPN, INTS15, IQSEC3, IRF2BP1, LBX1, LMTK1, LYVE1, LZTR1, MAPKAP1, MBTPS1, MKRN2, MTMR14, MTMR2, MUC7, NCOA4, NDUFAF1, NELL2, NFATC2IP, NHP2, NUP214, NXPH3, PADI2, PDE4D, PDGFB, PILRA, PKP3, PPIP5K2, PRKCG, PRPH2, PSMD13, PSMF1, RAB25, RANBP9, RIC3, RNF6, SCN1A, SEC14L5, SERPIND1, SERPINF1, SLC1A2, SNAP91, SNUPN, SPTLC1, SRP9, STAB1, TCF3, TFEC, TFG, TGOLN2, TMEM70, TMEM9B, TNFSF4, TNNT3, TP73, TRIM46, TROAP, TSGA10, UBA7, VAMP3, VCL, VSIG4, ZBTB16, ZNF37A

Column: 13059_2017_1349_MOESM3_ESM.xlsx-xCell_signatures_txt-Unnamed_74
Caption: and innate immunity cells, hematopoietic progenitors, epithelial cells, and extracellular matrix cells (Additional file **3**)  The 489 cell type gene signatures. (XLSX 417 kb)
Genes (85): APOBEC2, ARHGEF12, BAG3, BCL10, CCL18, CDK10, CDK2AP1, CDT1, CENPO, CFH, CHMP2A, CHMP7, CLEC4A, CLEC5A, COLQ, COPS6, CORIN, CYTH4, DIRAS3, DMTF1, DOK2, EID1, ERAL1, FKBP15, GTPBP4, GYS2, HAL, HPD, HPX, HSP90B1, KCNK12, KDM3A, KLK8, KLRG1, LONRF3, MKNK1, MRPL3, MTMR2, MYF6, MYOZ1, NCOA4, NID2, NOP10, NPPC, OBSCN, PCID2, PDGFRB, PDK4, PLN, PRDX4, PTPN4, PTPRN, PWP1, RETN, RRM1, SCRG1, SELP, SLC25A46, SLC30A5, SLC35B1, SLC6A12, SMAGP, SMC4, SMC6, SNPH, SPG21, SPIN1, STAB1, STX16, STX18, SURF2, TAOK2, TDRD7, TESK1, TMEM223, TMEM33, TNFSF18, TTLL4, TUB, TUBA1B, VCAM1, VIM, WARS1, ZNF174, ZNF221

Column: 13059_2017_1349_MOESM3_ESM.xlsx-xCell_signatures_txt-Unnamed_75
Caption: and innate immunity cells, hematopoietic progenitors, epithelial cells, and extracellular matrix cells (Additional file **3**)  The 489 cell type gene signatures. (XLSX 417 kb)
Genes (85): ABCB1, ADAM12, ALX1, ARHGAP15, ARID5B, ATP6V0E1, ATXN10, B3GALT2, B4GALT3, BAIAP2, BCAS2, BCL2L11, BCL2L13, CCL23, CDC37, CDCA3, COL14A1, DNAJC13, DYRK1B, EI24, FKBP15, FNDC3A, FRS2, GDF5, GPR65, H2BC17, HABP2, HGFAC, HPN, HRG, IL32, KCNK13, LDB3, LILRB4, LPAR3, METTL9, MRM1, MS4A4A, MTHFD2, MUL1, MYOC, NDST2, NPTN, NPTX1, NSFL1C, OSBPL11, PARK7, PLP1, POPDC2, PPP1R3C, PREB, PREPL, PSTPIP1, PTBP2, PTP4A2, PTPN7, PTPRR, RAB35, RCL1, RIN2, RPGRIP1, RRM2, S100A14, SERPIND1, SGSM3, SIGLEC1, SLC12A3, SLC25A12, SLC49A3, SPAG16, STMN2, SULF1, TGM3, THOP1, TLK1, TMEM123, TNFSF18, TOR1B, TSHR, TSPAN13, USP48, VPS4A, WDR11, YAP1, ZNF214

Column: 13059_2017_1349_MOESM3_ESM.xlsx-xCell_signatures_txt-Unnamed_76
Caption: and innate immunity cells, hematopoietic progenitors, epithelial cells, and extracellular matrix cells (Additional file **3**)  The 489 cell type gene signatures. (XLSX 417 kb)
Genes (85): AHDC1, ARHGAP33, ATP2C1, ATP6V1D, CBLC, CBX3, CCDC85C, CDK5R1, CEACAM21, CFH, CNKSR2, COG4, COX7A2L, DENND1A, DNAJC13, ELP1, EMILIN1, FAM107A, G6PC3, GPR68, HMGCS2, HPX, HSPH1, IGFBP1, ITGB1BP1, KCNAB2, MAT2B, MFAP5, MPHOSPH6, MPZL1, MRPL24, MXRA5, MYOD1, NCK2, NRCAM, PCDHGA9, PIAS1, PLAT, PLSCR1, PPM1F, PRMT3, PTGIS, PTPN9, PVALB, RAB7A, REM1, RIPK1, SEC24A, SERPIND1, SF3A1, SIM1, SIRT2, SKIC3, SLAMF8, SLC17A1, SLC35B1, SLC66A1, SNX11, SNX13, SOS1, SPIN1, SPOCK2, SPRING1, SRC, SYNPO2L, TDRD7, TECPR2, THPO, TLR7, TMEM115, TMEM126B, TMEM147, TMEM59L, TMEM9B, TPP2, TRMT61A, TSPO2, UPF2, USO1, VPREB1, XYLT2, ZBED5, ZFC3H1, ZFPL1, ZMYM4

Column: 13059_2017_1349_MOESM3_ESM.xlsx-xCell_signatures_txt-Unnamed_77
Caption: and innate immunity cells, hematopoietic progenitors, epithelial cells, and extracellular matrix cells (Additional file **3**)  The 489 cell type gene signatures. (XLSX 417 kb)
Genes (81): AKAP8, APPL1, ATP6V1H, BSN, BUB3, C19orf53, CD163, CDC14A, CEP57, CLEC1A, CLEC5A, CLPP, DENR, DHX38, DPEP2, FAIM2, FZD7, GAS7, GIMAP6, GPR132, GREM1, HAMP, HGD, HGFAC, HP, HRG, HS3ST3A1, IQSEC2, ITIH2, KDELR1, LONRF3, MARCO, MBTPS1, MRPS31, NEUROG2, NKX6-1, OBSCN, OMG, PEX2, PHLDB1, PODXL, PORCN, PRKCE, PTN, RAB3A, RGS9, RNF10, SERINC3, SLAMF8, SLC24A1, SLC5A2, SLC9A6, SLN, SMC5, SNED1, SRF, STAP1, STAT2, STRAP, STX12, SYNCRIP, TAOK2, TBC1D16, TBC1D17, TCAP, TFB2M, TLR8, TMED10, TMEM70, TNNT2, TPT1, TRAPPC3, TRIM29, UBAC1, VSIG4, YLPM1, ZBTB16, ZNF37A, ZNF688, ZNF780B, ZXDB

Column: 13059_2017_1349_MOESM3_ESM.xlsx-xCell_signatures_txt-Unnamed_78
Caption: and innate immunity cells, hematopoietic progenitors, epithelial cells, and extracellular matrix cells (Additional file **3**)  The 489 cell type gene signatures. (XLSX 417 kb)
Genes (80): ACSM5, ANKRD1, APPBP2, ARHGAP26, ASAP2, ATXN2L, AURKA, CCN4, CCR2, CD101, CDC50B, CDK2AP1, CGRRF1, CNKSR1, COPB2, DDN, DDX18, DNAJC2, DNASE2B, EFR3A, EI24, ESS2, FERRY3, GANAB, GGCT, HAP1, HHEX, HMGCS2, HPX, HSPB7, IFT27, IGFBP1, IL17RA, IL18RAP, IL19, INPP5E, ITIH3, KDELR2, KEAP1, KLK5, LILRB2, LYPLA2, MATR3, METAP1, MS4A4A, MS4A6A, MYL11, NEUROD6, NHEJ1, NPY5R, OSBPL11, PCDH12, PCDH9, PIKFYVE, PIR, PPARG, PROS1, PTPRN, RAD21, REC8, RGS16, RGS5, RIPK1, SIGLEC7, SIGLEC9, SLC18A2, SLC49A3, SMC2, SNX3, SPIB, TAOK2, TCF21, TMEM11, TREM2, TRIM10, TSN, UCP3, ZFYVE21, ZNF133, ZZZ3

Column: 13059_2017_1349_MOESM3_ESM.xlsx-xCell_signatures_txt-Unnamed_79
Caption: and innate immunity cells, hematopoietic progenitors, epithelial cells, and extracellular matrix cells (Additional file **3**)  The 489 cell type gene signatures. (XLSX 417 kb)
Genes (79): ABTB2, ADAMDEC1, AGGF1, APBB3, ARHGEF1, ATXN2L, CD209, CHAC1, CYTH2, DCTN6, DDX24, DSTN, DYNLT1, ECD, EFEMP2, EIF2S2, EIPR1, EMILIN1, FKBP15, FSTL4, G0S2, GDF3, GDF5, GMPPA, GNL2, GTPBP4, HAMP, HLF, HP, HRG, HTATIP2, ITIH2, KLF1, KNG1, LDHAL6B, LRRC17, LY86, LYPLA2, MAP7D3, MAST2, MED16, MKRN2, MTMR3, MYL12A, MYOM1, MYOZ1, NTRK1, OASL, OSBPL11, P2RY13, PCP4, PDE5A, PODNL1, PSTPIP1, PTGER2, RAB27A, RANBP3, RARB, RB1, REEP1, RGS9, RORA, S1PR2, SEMA6C, SIGLEC7, SLC66A1, SNAPC4, SNX5, SPTBN5, SYN2, THRAP3, TMPO, TUBG2, TXNL1, VPREB1, ZDHHC24, ZKSCAN4, ZMYM4, ZNF142

Column: 13059_2017_1349_MOESM3_ESM.xlsx-xCell_signatures_txt-Unnamed_80
Caption: and innate immunity cells, hematopoietic progenitors, epithelial cells, and extracellular matrix cells (Additional file **3**)  The 489 cell type gene signatures. (XLSX 417 kb)
Genes (78): ADAM19, AKAP3, ARHGEF1, ARPC4, BTAF1, BTBD8, C1orf116, CHMP5, CIAO1, CILP, CLDN17, CLEC10A, CLEC5A, CNIH4, COPS2, CPA4, DBF4, DEF6, DLC1, ECPAS, EID1, EIF4E2, EMCN, EMILIN1, ERGIC3, FAM32A, FEZ2, GIPC1, GOLGA7, GUF1, HAT1, HPD, HPX, HSD11B1, HYAL1, IL17B, IL18RAP, INTS5, ITIH3, KIF3B, LGALS4, LHX2, LILRA5, LSM6, MANF, MTDH, NTRK2, NUBP2, PDE9A, PEX11B, PRDX4, PTPRJ, RARRES1, RASL11B, RBL1, RTN1, SGK1, SIGLEC8, SIGLEC9, SLC38A7, SLC49A3, STAR, SYPL1, TMEM70, TNFRSF14, TPI1, TREM1, TTK, TUSC2, U2AF2, UBE2D2, USP14, USP36, YKT6, ZDHHC24, ZNF155, ZNF324B, ZNF771

Column: 13059_2017_1349_MOESM3_ESM.xlsx-xCell_signatures_txt-Unnamed_81
Caption: and innate immunity cells, hematopoietic progenitors, epithelial cells, and extracellular matrix cells (Additional file **3**)  The 489 cell type gene signatures. (XLSX 417 kb)
Genes (76): ACSL6, ACTR1A, ADAMDEC1, ADO, ANAPC5, AZIN1, BAG5, BCAS2, BCL2L13, CACNA1H, CCR2, COPZ2, CORO7, CSRP3, CUTA, DCTN6, DHX38, DOK2, ELL, GAR1, GDAP1L1, GNA13, GPR52, HPGDS, HPN, HRG, HSD17B2, HSPB7, IBTK, IGFALS, IMP4, INPP4B, IPO13, IRX4, KNG1, KSR1, LBX1, LEFTY1, LIPC, MACROH2A1, MAP4K5, METAP2, MS4A6A, MYL9, NCBP2, PAX7, PEG3, PLEKHB2, POMT2, PPM1F, PRKRA, PSTPIP1, RAB3B, RARRES2, RGS9, RHOT1, RRAS2, RRM1, SCN1A, SEC24C, SF3B5, SIGLEC7, SLC1A4, SLC25A24, SOX18, TMEM59, TNR, TRAF1, TSHB, UBE2D3, VAMP3, VPS53, XPOT, ZBED2, ZBTB1, ZBTB16

Column: 13059_2017_1349_MOESM3_ESM.xlsx-xCell_signatures_txt-Unnamed_82
Caption: and innate immunity cells, hematopoietic progenitors, epithelial cells, and extracellular matrix cells (Additional file **3**)  The 489 cell type gene signatures. (XLSX 417 kb)
Genes (74): ADCK2, ANGPTL4, ANKRD55, ARHGEF1, ARHGEF15, ASAP2, AVIL, BAG2, BAG3, BAHD1, BFSP2, CAMKV, CCL1, CCR9, CD93, COL5A3, CTNNA3, DACT1, DIRAS3, DNAJA2, ERGIC3, GLRX2, GNL2, GYG2, H2BC13, HPX, HYAL1, IGF2BP3, IL18RAP, ITIH3, KEAP1, KIF2C, LECT2, LUC7L3, MAOB, MAP3K2, MIER2, MRPL40, MYH13, N4BP1, NCKAP1, NOP10, NPTN, NUP93, ODR4, ORMDL2, OTOF, PDHA2, POSTN, PPM1F, PSTPIP1, REM1, RETN, RGS4, RHBDF2, ROBO4, SAE1, SERPINI1, SEZ6L, SH3GL2, SIGLEC9, SLC12A2, SLC61A1, TMEM33, TMEM59L, TNFRSF4, TP73, TXNDC9, TXNL1, UBE2N, WNT2, XPOT, ZBTB1, ZNF174

Column: 13059_2017_1349_MOESM3_ESM.xlsx-xCell_signatures_txt-Unnamed_83
Caption: and innate immunity cells, hematopoietic progenitors, epithelial cells, and extracellular matrix cells (Additional file **3**)  The 489 cell type gene signatures. (XLSX 417 kb)
Genes (75): ACTR1A, ADAMDEC1, ARL8B, ATP2C1, ATP5MJ, CCL2, CCN4, CD160, CD163, CLEC1B, COMMD9, CPSF1, CRLF1, CROCC, DERA, ENDOU, FAIM2, GANAB, GPR173, GPR52, GRAP2, H2BC14, HMGN4, HRG, IARS2, IGFALS, JTB, KHK, KIF20A, KIF3B, KYNU, LGALS4, LILRB1, LSR, MAT1A, MXRA8, MYL11, NKAIN1, PCTP, PGRMC1, PIP4K2C, PLP1, PPCS, PPP1R13L, PPP3CA, PREPL, PTP4A2, RALY, RAMP3, RASIP1, RRAD, RRAS2, SEC24A, SHMT2, SLAMF8, SLC1A6, SMPX, SNED1, SNX17, SOX10, TBC1D16, THAP3, TMED7, TMEM161A, TOP3B, TRIM32, TRPC3, TSPAN2, TXN, TXNL4B, UQCRC2, UTF1, WDR59, ZIC3, ZWINT

Column: 13059_2017_1349_MOESM3_ESM.xlsx-xCell_signatures_txt-Unnamed_84
Caption: and innate immunity cells, hematopoietic progenitors, epithelial cells, and extracellular matrix cells (Additional file **3**)  The 489 cell type gene signatures. (XLSX 417 kb)
Genes (75): ACTR1A, BET1L, CBLL1, CCDC88A, CD101, CD300C, CFDP1, CNBP, COPS6, CTR9, CXCL12, DDX49, DHRS3, DMAC2, DPEP2, EIF3M, FAM120A, FBXL18, GANAB, GIT2, GPR68, GPR87, HAMP, HDHD5, IGFBP1, INHBC, ITGA8, ITIH3, KLKB1, LIPC, MAML1, MBL2, MED9, MINPP1, MMP24, NDUFAF1, NPHS2, OBI1, OLFML3, OTOF, PARK7, PCGF3, PMFBP1, PMP2, PMPCA, PRKCG, RAB11FIP2, RNF11, RNF8, RWDD1, SALL1, SCAMP1, SIGLEC9, SLAMF1, SLC16A6, SLC24A2, SLC38A10, SLC6A1, SNX17, SOX14, SP100, SPAG9, TAF1B, TMED10, TMEM39B, TTLL5, TXNDC9, TYR, UBE2D4, UQCR10, VRK2, WBP4, WDR41, YIF1A, ZNF654
